Paper: PMC6535659
Gene lists read by software from the paper's tables and supplementary files (Rummagene). Names were converted to human gene symbols, whatever the organism studied; row order is not kept.

Column: ijmsv16p0576.nxml--Gene_symbol
Caption: comparative threshold cycle (CT) method, which allowed us to determine the target amount as **2**  Primers listRNA18S5DNMT1DNMT3ADNMT3BTET1TET2TET3
Genes (6): TET1, DNMT3B, DNMT1, DNMT3A, TET2, TET3
